Paper: PMC9035652
Gene lists read by software from the paper's tables and supplementary files (Rummagene). Names were converted to human gene symbols, whatever the organism studied; row order is not kept.

Column: main.nxml--Gene_Name
Caption: ten connectivity were considered as hub genes. The selected gene list is given in **Table 3**  Hub genes list with corresponding connectivityCXCL8MMP3MMP1SPP1MMP13UBE2CPLAUCXCL1KIF14TOP2A
Genes (10): SPP1 CXCL1 MMP3 TOP2A MMP13 PLAU UBE2C CXCL8 KIF14 MMP1
